Source: Rummagene, which extracts columns of genes from supplementary tables. Genes are given as human symbols even where the study used another organism, and not in the table's order.

Genes (150): ABCA1, ACSBG1, ADCY2, AFG1L, ANKRA2, ANKRD31, ANKRD55, APBA1, ARHGEF28, ARL15, ARSB, ASCC3, BTF3, CCDC85C, CCNK, CCNO, CDK19, CDK7, CENPH, CERT1, CHRNA3, CHRNA5, CHRNA9, CHRNB4, CHSY3, CIB2, CLVS2, CMYA5, CNTN5, CRABP1, CTSL, DAPK1, DAPK2, DDX4, DHX29, DMGDH, DNAJA4, ESM1, ETFA, F2R, F2RL1, F2RL2, FABP7, FAM168A, FANCC, FBXL22, FBXL4, FBXO22, FCHO2, FGF22, FOXD1, FST, FSTL3, FYN, GAS1, GCNT4, GOLM1, GPX8, GRB10, GRM1, HDAC2, HERC1, HINT1, HMGCR, HOMER1, HSPB3, HTR1A, HYKK, IDH3A, IL31RA, IL6ST, IQGAP2, IREB2, ISCA1, ISL2, ITGA1, ITGA2, JMY, KCNV2, KGD4, KLF9, LHFPL2, MACIR, MAMDC2, MARCKS, MCIDAS, MED18, MINAR2, MOCS2, MPDZ, MTREX, MTX3, MYCT1, NDUFS4, NRG1, NRG4, NUS1, OSTF1, PELO, PIK3R1, PLPP1, POLRMT, PRRC1, PRUNE2, PSMA4, PTAR1, PTCH1, PUM3, RASEF, RBM47, RFX3, RNF126, RNF180, RNF38, RORB, ROS1, RYR2, S100Z, SCAMP1, SCAPER, SERINC5, SETD3, SKIC8, SLC22A16, SLC30A5, SLC35F1, SLC38A9, SMARCA2, SMC5, SNX18, STXBP5, SV2C, TAFA5, TBC1D2B, TENT2, THBS4, TLE1, TLE4, TMEM171, TMEM174, TMEM266, TRPM6, TSPAN3, TUT7, USP3, UTP15, VGLL2, VLDLR, WDFY3, ZC3H3
Column: pnas.2313442121.sd01.xlsx-all_genes_metaUSAT_5ld-gene

Genes (7): ARHGEF28, CHRNA5, CHRNB4, CNTN5, DDX4, IQGAP2, TLE1
Column: pnas.2313442121.sd02.xlsx-overlap_multi_gwas_de_interacti-gene

Paper: PMC11067064
